Gene lists read by software from the paper's tables and supplementary files (Rummagene). Names were converted to human gene symbols, whatever the organism studied; row order is not kept.

Genes (8): ADORA2A, DRD1, DRD2, GPR6, GPR88, PDYN, PENK, TAC1
Column: 41598_2024_Article_79004.nxml-Table_1-Gene

Paper: PMC11568231
